Gene lists read by software from the paper's tables and supplementary files (Rummagene). Names were converted to human gene symbols, whatever the organism studied; row order is not kept.

Genes (44): PARP11, B4GALNT3, FGF6, WNK1, KDM5A, DCP1B, KCNA1, NINJ2, GALNT8, SLC6A12, LRTM2, ANO2, CCDC77, RAD52, FBXL14, DYRK4, NDUFA9, ADIPOR2, CCND2, KCNA5, CACNA2D4, FERRY3, TIGAR, ITFG2, TSPAN9, IQSEC3, FKBP4, WNT5B, AKAP3, FOXM1, RAD51AP1, ERC1, RHNO1, TEAD4, CRACR2A, PRMT8, NRIP2, KCNA6, CACNA1C, NTF3, TULP3, FGF23, SLC6A13, VWF
Column: 41467_2021_23379_MOESM7_ESM.xlsx-Supplementary_Data_3b-Unnamed_9
Caption: study the genomic landscape of NPC subtypes. A total of 2662 somatic mutations including 2**3**  Supplementary Data 3

Genes (335): HINFP, MAML2, TRIM49D1, CASP5, GRAMD1B, NHERF4, BARX2, PATE4, DIXDC1, IZUMO1R, BCL9L, ARHGEF12, APLP2, OR10G8, SPA17, TTC36, NTM, VPS26B, USP2, SLC37A4, TMEM126B, CLMP, BLID, GRM5, IL10RA, ARHGAP42, C11orf71, DCUN1D5, ANKK1, ANKRD49, RBM7, KMT2A, OR8B2, CBL, C2CD2L, OAF, EI24, CCDC89, NXPE1, TTC12, PDGFD, AMOTL1, APOA1, TRPC6, POU2AF1, DDX25, BTG4, SC5D, HMBS, ME3, APOA4, SLC35F2, FZD4, FXYD6, GLB1L3, UBE4A, POU2AF3, SYTL2, SMCO4, CARD18, SIAE, OR8G1, CD3E, ATP5MG, CRTAM, VSTM5, OR8D4, RNF26, PRSS23, VPS11, TMPRSS13, PATE1, FDX1, BIRC2, TRIM77, PATE2, BUD13, PPP2R1B, SLC37A2, ADAMTS15, DDX10, ZPR1, NXPE4, SLC36A4, MPZL3, CASP1, CEP126, KDM4E, CTSC, FOXRED1, PGR, SESN3, MTNR1B, PLET1, SRPRA, PUS3, TMEM135, RPS25, POGLUT3, PICALM, SORL1, OR6T1, PANX3, APOA5, MMP1, MMP10, VWA5A, ROBO4, MMP3, MTMR2, CRYAB, BIRC3, PHLDB1, DDI1, KBTBD3, TRIM29, SDHD, CFAP300, TRIM49C, TMEM225, PIH1D2, GRIA4, CD3G, NNMT, PAFAH1B2, ZW10, OR8B4, OR6X1, CCDC15, THYN1, CHEK1, CHORDC1, ESAM, DCPS, ENDOD1, TMEM25, TMPRSS4, UBTFL1, THY1, CCDC82, SRSF8, EXPH5, TEX12, ANGPTL5, MED17, USP28, DRC12, NCAPD3, BACE1, SCN4B, NFRKB, POU2AF2, TIRAP, PCSK7, OR8G5, GRIK4, OR8D2, OR6M1, CXCR5, EED, C11orf87, OR10G4, REXO2, OR10G9, ZBTB44, MSANTD4, OR8B12, CARD16, CWC15, GLB1L2, NLRX1, SNX19, DPAGT1, FDXACB1, TMEM45B, IL18, DYNC2H1, OR4D5, TMEM126A, CREBZF, TLCD5, ROBO3, MMP27, KCNJ1, KIRREL3, YAP1, BCO2, KDM4D, DRD2, FXYD6-FXYD2, PANX1, SCN2B, ACRV1, MMP7, PTS, MMP13, OR8B8, SMIM35, TMEM123, HEPN1, CWF19L2, RDX, CNTN5, CFAP68, APOC3, BSX, STT3A, ATM, HSPB2, CD3D, DSCAML1, RAB39A, PRDM10, ABCG4, ACAT1, FOXR1, JAML, NKAPD1, NCAM1, C11orf65, MMP8, LAYN, CCDC83, OR8A1, RPUSD4, TRIM64B, C1QTNF5, SIK3, FXYD2, FUT4, PATE3, JHY, TYR, DLAT, TREH, HOATZ, TBCEL, MRE11, SLN, TAGLN, TRIM64, CENATAC, B3GAT1, TAF1D, OPCML, OR10S1, C11orf52, MMP20, TIMM8B, TRAPPC4, SIRAL1, HEPHL1, HTR3B, CASP4, FLI1, NOX4, SPATA19, ZBTB16, CEP57, GUCY1A2, VSIG2, ARCN1, HYOU1, H2AX, IFT46, TECTA, ARHGAP20, ST3GAL4, SIK2, FAM76B, ALKBH8, TRIM49, JRKL, ZNF202, GPR83, CUL5, SCN3B, DDX6, MSANTD2, TMPRSS5, CEP164, IGSF9B, OR8D1, CLDN25, ELMOD1, TP53AIP1, ST14, CEP295, UBASH3B, NXPE2, NECTIN1, HTR3A, PIWIL4, RNF214, MCAM, BKGD, C11orf97, FAT3, HEPACAM, DLG2, OR10G7, CCDC81, ETS1, ARHGAP32, MPZL2, HIKESHI, CCDC90B, CASP12, ACAD8, JAM3, NAALAD2, UPK2, DEUP1, ANKRD42, CDON, RAB38, AASDHPPT, FYRD1, CADM1, KCNJ5, FEZ1, ADAMTS8, POU2F3, NPAT, ZC3H12C, NRGN, PKNOX2, HYLS1, TRIM49D2, TMEM218, ALG9, MMP12, OR8B3, HSPA8, SIDT2
Column: 41467_2021_23379_MOESM7_ESM.xlsx-Supplementary_Data_3c-Unnamed_1
Caption: study the genomic landscape of NPC subtypes. A total of 2662 somatic mutations including 2**3**  Supplementary Data 3

Genes (468): SETMAR, TCAIM, STAB1, SLC25A26, CCDC66, ABHD14A, DCP1A, MST1, RARB, GLT8D1, TATDN2, STIMATE-MUSTN1, SLC22A13, ZNF619, IL17RC, KIF9, LMCD1, CAPN7, ZNF621, SLC6A11, SPCS1, RYBP, KRABD1, ZNF660, SEC13, IFRD2, ADAMTS9, SLC6A20, PLCD1, ZNF662, STAC, EOMES, SLC25A20, CEP15, ALAS1, PLCL2, ZBTB47, UCN2, TREX1, ARPC4-TTLL3, ZDHHC3, RAF1, TRANK1, MYRIP, LTF, C3orf18, SLMAP, HYAL2, NUP210, NR1D2, SCAP, CIDEC, PPARG, TMEM115, CNTN6, CCR9, KCTD6, NPRL2, MTMR14, SEMA3G, ZNF197, PSMD6, MYD88, SLC38A3, THOC7, TTLL3, CACNA1D, PPM1M, CNOT10, C3orf62, UBE2E2, TRNT1, SNRK, PRRT3, GALNT15, CCDC71, GLB1, ZNF35, CMC1, FBXW12, ITPR1, RFTN1, SPATA12, CYP8B1, KIAA1143, TAFA4, EXOG, CYB561D2, SLC6A1, RNF123, LZTFL1, RHOA, APEH, SS18L2, FBLN2, FLNB, MAP4, WNT7A, RPL15, SEMA3F, CHL1, TRAIP, CCDC174, SYNPR, IQCF5, HESX1, RAD54L2, RFT1, MOBP, EIF1B, TMA7, CSPG5, SETD2, TRAK1, MKRN2OS, JAGN1, IQSEC1, NICN1, COLQ, RBM15B, CFAP20DC, CXCR6, GRIP2, IL17RD, DNAH12, GADL1, LSM3, CAMKV, GRM7, TMF1, THRB, GXYLT2, FBXL2, CTNNB1, MKRN2, SLC26A6, NEK4, RPUSD3, KAT2B, DCLK3, CRTAP, DALRD3, EMC3, CACNA2D2, TMEM40, LHFPL4, ZCWPW2, WNT5A, FOXP1, TMIE, MITF, PP2D1, ACY1, DAG1, ABHD14A-ACY1, BHLHE40, PLXNB1, ATXN7, MAPKAPK3, PRSS50, TKT, TOP2B, FGD5, DOCK3, DNAH1, INKA1, IL17RE, DPH3, NCKIPSD, ITIH3, OXSM, RPL14, FANCD2, DUSP7, RAD18, TTC21A, TMEM43, AMIGO3, GPD1L, ERC2, TSEN2, C3orf49, CCR1, CCDC13, LRTM1, ABHD14B, WDR6, CHDH, WDR82, KLHL40, CAMP, ACTR8, AZI2, SUCLG2, LRIG1, SMARCC1, TASOR, LYZL4, RPL32, SLC25A38, DNASE1L3, CRIPTO, NDUFAF3, SYN2, SFMBT1, OXNAD1, GRM2, ALS2CL, IQCF1, CSRNP1, LRRC3B, SH3BP5, TOPAZ1, HYAL1, COL7A1, EFHB, VGLL4, PTPN23, PRKAR2A, ATG7, MYL3, CLASP2, TMPPE, GPR62, UBA3, XIRP1, CISH, CCR5, SHQ1, STIMATE, ARIH2, CCRL2, ARPP21, CPNE9, HYAL3, XYLB, GLYCTK, SLC6A6, GORASP1, GNAI2, SUMF1, LARS2, BAP1, IQCF3, ABHD5, LMOD3, DHX30, FHIT, PRICKLE2, PDCD6IP, MAGI1, UQCC5, USP19, TNNC1, MUSTN1, PROK2, SNTN, SPINK8, SEC22C, PCBP4, MST1R, GASK1A, GNAT1, SUSD5, ARF4, ITGA9, ZNF852, MRPS25, HEMK1, FRMD4B, FAM107A, NGLY1, NEK10, VHL, EIF4E3, ABHD6, ZNF589, VIPR1, TGFBR2, SEMA3B, LRRN1, ARHGEF3, TAMM41, BTD, RASSF1, SGO1, DLEC1, DCAF1, IRAK2, PARP3, PTH1R, RTP3, NBEAL2, CAMK1, EDEM1, SATB1, ZMYND10, CADPS, KLHL18, ZNF502, CMTM6, RPP14, PHF7, SETD5, ENTPD3, LRRC2, PRKCD, CRELD1, TCTA, IMPDH2, ANO10, RBSN, CCR4, UQCRC1, SHISA5, QRICH1, HRH1, KCNH8, POC1A, OXSR1, CMTM7, ACKR2, XPC, BSN, TMEM89, BRK1, PDHB, ITIH4, HIGD1A, THUMPD3, SCN11A, CCDC51, SLC4A7, CELSR3, NME6, RPL29, CAV3, ELP6, GNL3, EPM2AIP1, DYNC1LI1, RBM6, CCK, SELENOK, UBP1, MON1A, CTDSPL, ZNF445, ACAA1, ULK4, USP4, TIMP4, KIF15, ZKSCAN7, LIMD1, UBA7, IQCF6, TLR9, MLH1, STT3B, GOLGA4, ARL8B, RRP9, GPR27, CIMIP7, HACL1, CNTN4, ITIH1, OSBPL10, DENND6A, TGM4, KBTBD8, GHRL, CAND2, PDZRN3, TADA3, FAM3D, BRPF1, IHO1, UBE2E1, LSMEM2, LAMB2, TMEM158, METTL6, SACM1L, PXK, CACNA2D3, EAF1, CRBN, CCR3, NISCH, ARPC4, ANKRD28, IL5RA, XCR1, LRRFIP2, SSUH2, HDAC11, GPX1, EXOSC7, WDR48, RPSA, FEZF2, VILL, CDC25A, TRIM71, SRGAP3, CDHR4, ARL6IP5, ATRIP, IP6K2, TUSC2, FANCD2OS, TMEM42, CCDC12, ACVR2B, PFKFB4, PBRM1, CHCHD4, RBMS3, EOGT, MANF, IP6K1, CCR8, FAM194C, EBLN2, CCR2, KLHDC8B, SCN10A, ACOX2, GMPPB, CMTM8, ZNF501, ZNF385D, OGG1, ZNF620, NKTR, ASB14, ATP2B2, IL17RB, CX3CR1, TAFA1, CDCP1, AMT, TWF2, FYCO1, DAZL, RBM5, NT5DC2, PPP4R2, APPL1, P4HTM, PDE12, TEX264, HHATL, ZNF860, IQCF2, NKIRAS1, POMGNT2, TBC1D5, OXTR, NR2C2, SLC22A14, RAB5A, PTPRG, CLEC3B, CNTN3, SCN5A
Column: 41467_2021_23379_MOESM7_ESM.xlsx-Supplementary_Data_3c-Unnamed_2
Caption: study the genomic landscape of NPC subtypes. A total of 2662 somatic mutations including 2**3**  Supplementary Data 3

Genes (200): DMRTA1, PAX5, FANCG, SPATA31F1, GNE, MTAP, IL11RA, ZNG1A, SPMIP6, SHB, SAXO1, JAK2, SPATA31F3, LRRC19, SH3GL2, EQTN, PTPRD, SIT1, MLANA, KIF24, IGFBPL1, IFNA17, SPINK4, ATOSB, IFNW1, MLLT3, PUM3, TTC39B, LINGO2, CCL21, IFNA6, RFX3, IFNE, IFNA21, CIMIP2B, PLAA, APTX, CDC37L1, MSMP, FRMPD1, TPD52L3, SIGMAR1, BAG1, AK3, RPS6, CDKN2B, VCP, LURAP1L, ARHGEF39, SPAAR, IFT74, RNF38, UBE2R2, AQP3, IFNA14, PLPP6, CNTNAP3, CA9, BRD10, TLN1, RUSC2, POLR1E, GLDC, IFNA1, UNC13B, CCDC107, PIGO, SPAG8, CD72, SNAPC3, NDUFB6, CD274, EXOSC3, MPDZ, IFNB1, RLN2, GLIPR2, RLN1, PLIN2, PHF24, CCL19, IFNK, CLTA, KLHL9, TAF1L, IFNA2, CCDC171, TMEM8B, CCL27, IZUMO3, CHMP5, NOL6, SMU1, RRAGA, DENND4C, TMEM215, GLIS3, BNC2, ADAMTSL1, UHRF2, CREB3, TYRP1, KANK1, MELK, TESK1, AQP7, PRSS3, LOC730098, HACD4, RCL1, MOB3B, ELAVL2, TOMM5, CCIN, KDM4C, ALDH1B1, CNTFR, ARID3C, TUSC1, RECK, GRHPR, HAUS6, DOCK8, DMRT1, ACO1, GALT, ZBTB5, TZMP1, DCAF12, CNTLN, DNAJB5, FOCAD, INSL6, UBAP2, DCAF10, ENHO, UBAP1, IFNA5, CAAP1, SLC1A1, DMAC1, HRCT1, FAM221B, IFNA8, SPATA31G1, OR13J1, CER1, VLDLR, SPATA6L, RIC1, MYORG, CDKN2A, OR2S2, FOXD4, INSL4, HINT2, PDCD1LG2, DMRT3, IFNA4, ANKRD18B, ZDHHC21, NFIB, C9orf72, IL33, FREM1, PSIP1, RANBP6, ERMP1, NUDT2, DMRT2, FBXO10, DCTN3, DNAI1, GBA2, NFX1, SLC25A51, IFNA7, PLGRKT, SMARCA2, IFNA10, RGP1, RIGI, ANKRD18A, SLC24A2, IFNA16, FAM219A, B4GALT1, KCNV2, IFNA13, TPM2, ZCCHC7, NPR2, DNAJA1, TRMT10B, WASHC1, ACER2, TOPORS, RPP25L, STOML2, TEK
Column: 41467_2021_23379_MOESM7_ESM.xlsx-Supplementary_Data_3c-Unnamed_3
Caption: study the genomic landscape of NPC subtypes. A total of 2662 somatic mutations including 2**3**  Supplementary Data 3

Genes (449): ACTRT2, TMEM234, EPHA8, CAPZB, MTHFR, C1orf167, PLA2G2D, PRAMEF20, ARHGEF10L, TINAGL1, EYA3, PRAMEF17, NBPF3, RNF207, GALE, INTS11, RUNX3, PADI2, TCEA3, ZNF593, KHDRBS1, ATP5IF1, WDTC1, AGMAT, MASP2, AK2, TRIM63, PRAMEF22, PLA2G2C, HSPB7, ESPN, FHAD1, CD164L2, MAP3K6, TMEM50A, TENT5B, TTLL10, HMGCL, RPS6KA1, MAD2L2, PARK7, SMIM1, ZBTB40, FAM229A, RNF19B, SLC9A1, SSU72, FAM76A, ARHGEF19, MED18, RPA2, ANGPTL7, B3GALT6, ATAD3A, DCDC2B, CCDC28B, RERE, AKR7A3, DISP3, WASF2, LYPLA2, CASZ1, LAPTM5, TMEM222, KAZN, MORN1, DFFB, PLOD1, SAMD11, PTAFR, KIAA2013, TMEM51, KLHL21, CELA3A, EIF4G3, DDOST, E2F2, SZRD1, PEF1, MECR, CIROZ, VAMP3, PEX10, PRAMEF4, GRHL3, SLC2A7, MICOS10, C1QB, LDLRAP1, WNT4, NPHP4, TNFRSF14, MTOR, PIGV, CAMTA1, PAX7, PADI4, C1QA, PADI3, PDIK1L, TSLIG1, PLA2G5, PERM1, NBL1, SPEN, SLC45A1, PRDM2, RNF223, EPHB2, KLHDC7A, SLC35E2B, CENPS-CORT, MARCKSL1, PINK1, RPL22, UBIAD1, RER1, ID3, HNRNPCL4, ERRFI1, SELENON, PAQR7, SDC3, TMEM200B, HMGN2, H6PD, FABP3, PADI6, HNRNPCL1, FAM110D, ATP13A2, TNFRSF9, PRAMEF14, TMEM39B, TNFRSF25, SDF4, SRARP, NUDC, PLA2G2A, LUZP1, SKI, VWA1, HES3, TRNP1, HTR6, TAF12, EXTL1, HNRNPCL2, TARDBP, MAN1C1, OR4F16, KDM1A, DNAJC16, ELOA, NBPF1, RBBP4, SERINC2, AADACL4, CROCC, NCMAP, EMC1, KCNAB2, DHDDS, PDPN, TAS1R2, UQCRHL, CASP9, LIN28A, HPCA, MEGF6, MIB2, PEX14, MXRA8, UTS2, HNRNPCL3, SRSF10, EXOSC10, CENPS, PIK3CD, FGR, S100PBP, PPP1R8, IQCC, C1QC, CELA2A, PRXL2B, AURKAIP1, CAMK2N1, PGD, CLCN6, PRAMEF19, ASAP3, FNDC10, CNR2, RPL11, TTC34, TRNAU1AP, CDK11A, UBXN11, UBR4, ACAP3, LRRC47, KIF1B, SFN, PER3, FAAP20, C1orf174, SH3BGRL3, CDC42, FAM167B, PRAMEF26, CNKSR1, PRAMEF6, CD52, NKAIN1, DFFA, PNRC2, TPRG1L, DVL1, LCK, ICMT, STPG1, LDLRAD2, MFAP2, PRAMEF27, SRM, RCC2, ZCCHC17, C1QTNF12, PRAMEF33, PLEKHN1, USP48, SLC30A2, NPPA, HES2, STMN1, SMPDL3B, ZDHHC18, CPLANE2, MMP23B, ACTL8, TMEM52, CATSPER4, CELA2B, SESN2, PRAMEF15, AKR7L, TMEM240, OR4F29, OPRD1, NOL9, MRPL20, SRRM1, TRIM62, SLC66A1, FBXO6, LRRC38, DNAJC11, FUCA1, FBLIM1, ZBTB8A, PRKCZ, ZNF436, AADACL3, HCRTR1, GPR157, KLHL17, MMEL1, LZIC, TAS1R1, SLC25A33, NR0B2, SYF2, ZBTB48, ZBTB8B, RCC1, CDK11B, CTRC, HSPG2, NECAP2, THAP3, ENO1, UBE4B, EPB41, MYOM3, TMEM278, WRAP73, ALPL, PTPRU, TNFRSF8, PRAMEF11, ATAD3C, IL22RA1, AKR7A2, PADI1, TAS1R3, NPPB, NOC2L, GPN2, IFFO2, CLSTN1, SPATA21, CDA, ARHGEF16, SYTL1, UBE2J2, MRTO4, PLA2G2F, SPSB1, FBXO2, CORT, C1orf159, AUNIP, FBXO44, ISG15, CLIC4, SDHB, EPHA2, CFAP107, EFHD2, TEX46, GPATCH3, NADK, FCN3, PLEKHM2, MACO1, LACTBL1, GNB1, VPS13D, HTR1D, CLCNKB, SH2D5, CCNL2, OTUD3, TMEM54, RBP7, ATAD3B, PRAMEF7, ZBTB17, COL16A1, CELA3B, SRSF4, RHCE, RNF186, BSDC1, PAFAH2, ALDH4A1, PRDM16, NMNAT1, MUL1, TSSK3, SPOCD1, MTFR1L, HP1BP3, TP73, GPR153, FBXO42, MFN2, MIIP, CEP104, PRAMEF10, IGSF21, RSRP1, SYNC, ARID1A, FAM131C, HES5, CTNNBIP1, TMCO4, TNFRSF4, STX12, MICOS10-NBL1, RAB42, KIF17, HDAC1, NHSL3, PHACTR4, AHDC1, HES4, CFAP74, EIF3I, PLCH2, DNAJC8, KPNA6, AZIN2, CRYBG2, CEP85, SNRNP40, PUM1, TNFRSF18, CPTP, PRAMEF1, AGRN, MATN1, CA6, FNDC5, SLC25A34, HNRNPR, PRAMEF2, AJAP1, PLEKHG5, CALML6, PHF13, PRAMEF25, XKR8, PRAMEF8, RAP1GAP, PUSL1, PRAMEF13, SLC2A5, DRAXIN, ADGRB2, RCAN3, PRAMEF12, KDF1, PRAMEF18, DHRS3, YARS1, SCNN1D, GPR3, ANKRD65, DDI2, CCDC27, TMEM82, IFNLR1, UBXN10, GMEB1, PITHD1, TMEM201, AGTRAP, FAM43B, PANK4, PRAMEF5, PLA2G2E, GABRD, VWA5B1, PTP4A2, TXLNA, YTHDF2, THEMIS2, TNFRSF1B, ECE1, RHD, NIPAL3, IFI6, ZNF683, CHD5, ACOT7, CLCNKA
Column: 41467_2021_23379_MOESM7_ESM.xlsx-Supplementary_Data_3c-Unnamed_4
Caption: study the genomic landscape of NPC subtypes. A total of 2662 somatic mutations including 2**3**  Supplementary Data 3

Genes (385): DNAJA2, CLEC18B, MLYCD, PSME3IP1, HYDIN, SDR42E1, FOXC2, MT3, MC1R, ZFHX3, CX3CL1, ATP6V0D1, ZNF423, BCKDK, CYBA, CMIP, PLLP, PRSS53, LCAT, N4BP1, ATP2C2, FOXF1, HAS3, CARMIL2, RNF166, CDH15, DDX28, NUTF2, OGFOD1, CHST6, PRSS8, ADCY7, ARMC5, BRD7, DRC4, GAN, C16orf86, SF3B3, NPIPB15, CDH3, ZNF646, TAT, TRIM72, SPG7, C16orf78, FTO, ZNF23, ESRP2, GPT2, NUP93, NFAT5, EMC8, SLC22A31, PSKH1, ZDHHC1, GCSH, HDIP1, RRAD, ZNF469, HERPUD1, ZNF267, AARS1, NOL3, MEAK7, CMTM3, CNOT1, C16orf46, PRSS54, MT1E, MARVELD3, GINS2, CDH16, KIAA0513, PLCG2, IL17C, CDYL2, DBNDD1, KARS1, IRF8, SLC38A7, CBFA2T3, DPEP1, TK2, FA2H, NAE1, KIFC3, HSD11B2, CCL22, GALNS, ZNF19, ADGRG1, PRMT7, TERF2IP, PSMD7, PABPN1L, SLC5A2, LONP2, NLRC5, MT1X, KATNB1, MT1G, ZDHHC7, CYLD, KAT8, CDH11, CLEC18A, HP, ATMIN, FANCA, CTCF, SLC7A6, MAP1LC3B, CCDC102A, TSNAXIP1, CHST5, CHTF8, CNEP1R1, HEATR3, USB1, CPNE7, ADAD2, TGFB1I1, CIAO2B, TRADD, TP53TG3C, RPGRIP1L, EXOC3L1, MT1A, ACSF3, TP53TG3, IL34, SNTB2, TP53TG3F, SPIRE2, ZFPM1, CES1, TP53TG3E, TRAPPC2L, POLR2C, SLC9A5, COG4, TP53TG3D, CDH1, CDK10, ZNF821, CA7, SLC38A8, MBTPS1, CHMP1A, VAC14, AP1G1, GNAO1, NOD2, CES4A, CDH13, CBLN1, RANBP10, ZFP90, BANP, DNAAF1, IRX5, SPATA33, TMEM170A, ARL2BP, GFOD2, ZNF778, PYCARD, CENPN, PYDC1, HSF4, COG8, ORC6, AHSP, CDT1, ANKRD11, CHST4, AMFR, NFATC3, MTSS2, CSNK2A2, ADAMTS18, KRABD5, ATXN1L, MT1M, PSMB10, NDRG4, SLC7A5, MT2A, KLHL36, SYCE1L, MMP2, FHOD1, TERF2, DEF8, SNX20, KCNG4, DRC7, TMEM231, WWP2, UTP4, COTL1, DHX38, USP10, CLEC3A, ENKD1, ADGRG3, CES2, AGRP, VPS4A, RBL2, ZNF319, TUBB3, DHODH, EDC4, KLHDC4, ABCC11, SMPD3, BEAN1, PKD1L2, BCAR1, BCO1, ZNF843, DYNLRB2, ELMO3, ZNRF1, FBXO31, CMTM2, GSE1, PKD1L3, CCL17, CMTM1, MAF, NKD1, CTU2, FCSK, CFAP20, ADGRG5, DDX19B, MVD, E2F4, CTRL, PLEKHG4, SPMIP8, SLC12A3, GLG1, IRX6, VAT1L, ADAT1, NUDT21, PHKB, TERB1, PMFBP1, DUS2, LRRC36, GINS3, ST3GAL2, PHAF1, VPS35, DPEP3, CTRB1, RSPRY1, MLKL, CIBAR2, ZNF276, FUS, RPL13, PRSS36, SLC7A6OS, CFDP1, CFAP263, KCTD19, NETO2, SLC6A2, CDH8, CIAPIN1, GOT2, CAPNS2, NOB1, ITGAM, NIP7, ZC3H18, B3GNT9, PLA2G15, RUSF1, LDHD, TP53TG3B, CBFB, TAF1C, PHLPP2, HSBP1, FOXL1, CKLF, THAP11, PARD6A, CTRB2, TOX3, SIAH1, MYLK3, CYB5B, CA5A, TANGO6, NRN1L, CES5A, VPS9D1, MATCAP1, IRX3, WDR59, JPH3, CENPT, WWOX, TMED6, SETD6, AKTIP, TPPP3, ITGAD, GABARAPL2, MT1F, CLMB, CDH5, HSD17B2, ZFP1, CHD9, FBXL8, PRDM7, COX4I1, SNAI3, ITGAX, VKORC1, OSGIN1, MON1B, MMP15, ZNF668, TENT4B, SHCBP1, C16orf95, NUDT7, MTHFSD, MPHOSPH6, DPEP2, ABCC12, PIEZO1, CES3, CETP, ACD, CMTR2, WFDC1, CALB2, BBS2, RFWD3, CNGB1, CPNE2, RIPOR1, DOK4, CKLF-CMTM1, CLEC18C, TCF25, DDX19A, LPCAT2, ZCCHC14, ITFG1, CMTM4, IST1, DYNC1LI2, MT1H, COQ9, CNTNAP4, HPR, TXNL4B, TMEM208, NQO1, APRT, CMC2, MT4, NECAB2, PDF, CRISPLD2, MT1B, PDPR, SLC12A4, SALL1, PDP2, HSDL1, COX6A2, EXOSC6, SPATA2L
Column: 41467_2021_23379_MOESM7_ESM.xlsx-Supplementary_Data_3c-Unnamed_5
Caption: study the genomic landscape of NPC subtypes. A total of 2662 somatic mutations including 2**3**  Supplementary Data 3

Genes (395): MEGF10, REEP2, TENT2, HEXB, VCAN, CXCL14, CYSTM1, ECSCR, MATR3, DIMT1, SLC23A1, CCDC112, ANKRD31, RAD17, ZSWIM6, SMN2, PCDHAC2, ZNF366, WDR41, PPIC, SLC12A2, CDC25C, CCNH, JADE2, HSPB3, TAF9, GTF2H2C_2, KDM3B, ARSB, SMN1, DCANP1, ST8SIA4, TMEM174, TRIM23, HAPLN1, UBE2B, SERF1A, MAN2A1, MEF2C, DDX46, PDE8B, SPOCK1, CHSY3, LMNB1, PCDHAC1, WDR55, RPS23, SNX24, MCC, CDC20B, ARL14EPL, CENPH, TSSK1B, CDKL3, DCP2, NLN, ATG10, ELL2, CDK7, SHROOM1, CATSPER3, PCDHB1, SPZ1, MZB1, NME5, NAIP, FOXD1, BDP1, BHMT2, UTP15, SPATA24, NDUFS4, TSLP, CAMLG, KLHL3, PLPP1, SSBP2, XRCC4, ZBED3, TMCO6, SPMIP10, VDAC1, CWC27, CEP120, ERAP1, PPP2CA, PDE4D, RAB3C, PFDN1, PCDHA4, DEPDC1B, POC5, LOX, FBXL17, SKIC3, NR2F1, TBCA, GFRA3, ADAMTS19, KIF2A, POU5F2, PGGT1B, MTX3, SOWAHA, PCDHA8, GPBP1, KGD4, ACSL6, NRG2, CAST, PCDHA13, TNPO1, ELOVL7, PROB1, TMEM232, IRF1, HARS2, IGIP, ADGRV1, PPIP5K2, DDX4, IL5, FAM169A, CKMT2, SLC25A48, F2RL2, CRHBP, NDUFA2, DTWD2, KIF3A, IQGAP2, AFF4, PRRC1, IL9, PCDHB2, AGGF1, FAM174A, TRIM36, PCBD2, ZNF474, ANKRA2, GTF2H2, MBLAC2, DMGDH, FAM53C, DMXL1, APC, FAM151B, NREP, THBS4, AK6, ANKRD34B, RASGRF2, ESM1, FAM170A, FNIP1, IPO11, HMGCR, TMED7, PAM, NSA2, STING1, P4HA2, ENC1, TMED7-TICAM2, BRD8, ZCCHC10, HARS1, CENPK, PITX1, SPATA9, HTR1A, EFNA5, GPX8, PKD2L2, IL3, SCAMP1, PCDHB3, SERINC5, ISOC1, SNX2, HNRNPA0, PJA2, MACIR, PTCD2, FAM81B, CCNI2, COMMD10, GFM2, MTREX, IL31RA, RIOK2, AP3B1, SLCO6A1, RAD50, PHAX, DHFR, FSTL4, HBEGF, MRPS27, TMEM167A, BTF3, YTHDC2, CSNK1G3, TXNDC15, PRR16, OTP, ANKHD1-EIF4EBP3, MAP3K1, SLC35A4, GRAMD2B, RGMB, KIAA0825, KCNN2, PCDHA10, LYRM7, CERT1, TGFBI, CARTPT, SRP19, ZNF608, ARSK, SHISAL2B, SLC30A5, C5orf24, HOMER1, ARHGEF28, PCDHA5, SRA1, MARVELD2, COX7C, MCTP1, TMEM161B, ANKHD1, STARD4, MIER3, GAPT, LRRC70, FBN2, FER, RNF180, F2RL1, ZFYVE16, SGTB, IL6ST, PLK2, MAP1B, ATG12, HSD17B4, DHX29, C5orf63, OCLN, DNAJC18, ARRDC3, ARL15, LNPEP, IK, PCDHA7, SREK1, SLC38A9, KIF20A, SLF1, PSD2, C5orf15, ERAP2, CDC42SE2, PURA, LIX1, GZMA, CTXN3, RAPGEF6, PCDHA11, ETF1, CETN3, ZCCHC9, LYSMD3, FTMT, UBE2D2, SEMA6A, CHD1, GPR150, CD180, APBB3, TICAM2, MSH3, PPWD1, PCDHA6, XTBD1, SLC27A6, TNFAIP8, MAST4, ACTBL2, REEP5, ACOT12, SMAD5, CD14, SRFBP1, GLRX, GIN1, SNX18, SV2C, SLC25A46, SNCAIP, CCNO, MINAR2, ANKRD55, SMIM15, FEM1C, NEUROG1, CCDC125, GDF9, PCSK1, POLR3G, SEC24A, CTNNA1, RFESD, MACROH2A1, FST, TRPC7, EPB41L4A, S100Z, BHMT, CAMK4, HSPA4, EGR1, TRAPPC13, MYOT, IL13, FCHO2, HSPA9, CDC23, LVRN, SERF1B, IL4, FAM13B, WNT8A, RGS7BP, PCDHA3, SREK1IP1, AP3S1, PCDHA9, CCDC192, SKP1, JMY, MCCC2, DND1, HINT1, PCDHA12, UQCRQ, PCDHA2, RHOBTB3, ALDH7A1, PIK3R1, SLCO4C1, LEAP2, GCNT4, GZMK, SETD9, CDO1, TMEM171, TIFAB, ADAMTS6, MCIDAS, ZMAT2, EIF4EBP3, ERCC8, CXXC5, F2R, RASA1, NDUFAF2, CSF2, CCNB1, PCDHA1, ARB2A, PDLIM4, LHFPL2, SAR1B, CMYA5, EDIL3, LECT2, POLK, ANKDD1B, MEIKIN, SLC22A4, LRRTM2, NUDT12, GTF2H2C, SLC22A5, PRDM6, PAIP2, SLC4A9, TCF7, SIL1, ERBIN, WDR36
Column: 41467_2021_23379_MOESM7_ESM.xlsx-Supplementary_Data_3c-Unnamed_6
Caption: study the genomic landscape of NPC subtypes. A total of 2662 somatic mutations including 2**3**  Supplementary Data 3

Genes (351): TVP23B, TLCD3A, TBC1D26, COPS3, VMO1, SRR, RCVRN, MED9, MNT, TMEM220, USP43, DRG2, C1QBP, CLDN7, CTDNEP1, CDRT4, OR1A2, ARHGEF15, GAS7, FBXO39, SPECC1, TEKT3, SPEM2, PELP1, SEBOX, ALDH3A1, SLC16A13, ASGR2, SHISA6, UBE2G1, GSG1L2, SCIMP, KCNAB3, CHRNE, ANKFY1, TMEM107, COX10, TNFSF13, RILP, TOM1L2, EMC6, MRM3, ZNF287, PIRT, SLC35G6, PLD6, PIGL, DLG4, ATPAF2, PEMT, INCA1, ELAC2, MYO15A, AKAP10, DVL2, MYOCD, RSKR, SGSM2, SACK1G, RPL23A, DERL2, CHRNB1, PLD2, MFAP4, MYH3, HASPIN, MAP2K4, MYH4, TNK1, ASPA, SPNS2, TBC1D28, NXN, TNFRSF13B, MYH10, ACAP1, XAF1, ZZEF1, KCTD11, SLC43A2, OR1G1, TMEM102, OR1A1, HS3ST3B1, TRPV3, MYH8, BORCS6, GGT6, MIS12, TRARG1, CFAP52, SENP3, ALOX15, TP53, SLC47A1, PIK3R5, SCARF1, RPA1, SLC2A4, FBXW10, MIEF2, LIAT1, SLC25A11, TNFAIP1, PRPF8, CLEC10A, PIGS, VMA12, EFNB3, SPEM1, PSMB6, CYB5D1, FOXO3B, ADPRM, OR3A1, DRC3, MPRIP, SHBG, SPDYE4, RAP1GAP2, ALDH3A2, NAA38, CD68, ATP1B2, C17orf100, CENPV, PRPSAP2, OR1E1, SPATA22, NEURL4, GID4, SARM1, RNASEK, NT5M, PER1, RAI1, KIAA0753, GRAPL, USP22, KSR1, SREBF1, GLTPD2, VPS53, ZNF18, INPP5K, MINK1, GP1BA, NDEL1, RPL26, ATP2A3, TEKT1, RANGRF, SHMT1, FOXN1, MED31, LRRC75A, TNFSF12-TNFSF13, TMEM238L, MAP2K3, POLR2A, RASD1, CYB5D2, UBB, MYH2, ALOXE3, CCDC144A, AIPL1, TMEM97, TAX1BP3, ALOX12, ABR, TRIM16, SMCR8, BACC1, OR1D2, BHLHA9, TMEM88, KRABD2, RNF222, TMEM95, WRAP53, OR1D5, GLP2R, METTL16, LOC728392, ITGAE, DHX33, PIMREG, RNF167, DOC2B, GPS2, PFN1, TXNDC17, SOX15, RTN4RL1, MAPK7, TRAPPC1, VAMP2, SLC13A5, NLK, P2RX5, TOP3A, YWHAE, NOS2, TTC19, CTC1, OR1D4, SPAG7, DNAH9, HS3ST3A1, TVP23C, SCGB1C2, SDF2, GEMIN4, P2RX1, MYBBP1A, ODF4, BCL6B, VTN, WDR81, FLCN, TLCD2, SLC5A10, ALOX12B, ACADVL, ARHGAP44, CRK, CLUH, PFAS, TIMM22, GABARAP, SLC16A11, SCO1, RABEP1, KCNJ18, STX8, HIC1, ZNF594, WSB1, KDM6B, PITPNA, ZMYND15, DPH1, RFLNB, NCOR1, ALDOC, SUPT6H, PMP22, LGALS9B, ZFP3, PROCA1, USP6, SMTNL2, NATD1, OR3A2, TRPV1, NLGN2, MED11, YBX2, GLOD4, BLTP2, GRAP, ZNF286A, OR1E2, DHRS7C, PAFAH1B1, ELP5, SLC13A2, B9D1, CTNS, ULK2, DHRS7B, TNFSF12, EVPLL, MPDU1, CDRT15, ARRB2, TRPV2, NTN1, RPH3AL, KIF1C, ALOX15B, OVCA2, NUP88, TSR1, SLC52A1, SHPK, PLSCR3, FLII, LGALS9C, AURKB, CCDC42, HES7, PITPNM3, EIF4A1, TM4SF5, SERPINF2, SERPINF1, ZSWIM7, SPNS3, CDRT15L2, MYH1, C17orf107, ALKBH5, WSCD1, IFT20, LGALS9, ZBTB4, ADORA2B, PIK3R6, DNAH2, FXR2, RAB34, RPAIN, ZNF232, CXCL16, ASGR1, NCBP3, LLGL1, ZNF624, SMYD4, LYRM9, SLC25A35, CHD3, SMG6, TMEM256, SLC47A2, FGF11, PHF23, SPAG5, SAT2, NLRP1, RNF112, EPN2, CNTROB, GUCY2D, SLC46A1, TMEM11, UNC119, POLDIP2, MFSD6L, MYH13, ENO3, FBXW10B, KCNJ12, TVP23C-CDRT4, OR3A3, MYO1C, CAMKK1, CAMTA2, EIF5A
Column: 41467_2021_23379_MOESM7_ESM.xlsx-Supplementary_Data_3c-Unnamed_7
Caption: study the genomic landscape of NPC subtypes. A total of 2662 somatic mutations including 2**3**  Supplementary Data 3

Genes (63): PRKAB2, PPIAL4A, RBM8A, PPIAL4E, CHD1L, H3C15, NBPF8, NBPF11, GPHRA, PDE4DIP, PDZK1, GPHRB, LIX1L, TXNIP, HYDIN, POLR3GL, PPIAL4G, RUMY4, GJA8, RNF115, H2AC20, NBPF12, ITGA10, SRGAP2C, RUMY3, GJA5, SF3B4, OTUD7B, ADAM30, PEX11B, BCL9, MTMR11, ACP6, POLR3C, SV2A, SEC22B, PPIAL4D, FCGR1A, NUDT4B, REG4, NOTCH2, H2BC21, NBPF14, NBPF10, H4C14, SRGAP2B, NBPF20, H2BC18, ANKRD34A, CD160, RUMY2, PPIAL4C, NBPF9, H2AC21, H2AC18, NBPF15, NUDT17, ANKRD35, FMO5, HJV, BOLA1, H3C13, PIAS3
Column: 41467_2021_23379_MOESM7_ESM.xlsx-Supplementary_Data_3c-Unnamed_8
Caption: study the genomic landscape of NPC subtypes. A total of 2662 somatic mutations including 2**3**  Supplementary Data 3

Genes (360): RNF39, TFAP2A, SNRNP48, TUBB2A, BPHL, H3C7, H2BC3, ERVFRD-1, H2AC14, POU5F1, DDR1, SLC17A1, RANBP9, CUTA, ABHD16A, HSD17B8, OR14J1, RNF5, MUC22, HLA-DQA1, H3C3, H3C1, HLA-E, DDAH2, NUP153, H3C8, H2BC14, NOL7, MRS2, FOXQ1, PFDN6, H2AC15, TRIM27, KDM1B, GABBR1, NFKBIL1, OR2W1, RIPOR2, H2AC12, HLA-DMA, KIF13A, ACOT13, LTA, PAK1IP1, GFOD1, ITPR3, AIF1, LSM2, ADTRP, NRM, GPX6, H1-2, RIPK1, MCUR1, DDX39B, EHMT2, RIOK1, ZNF311, HFE, E2F3, RPS18, HLA-DOB, EGFL8, SLC22A23, MAK, H2BC13, TDP2, CARMIL1, MUC21, LYRM4, TMEM170B, H2BC5, NKAPL, PSMB8, C4B, HDGFL1, ECI2, DXO, MOG, RGL2, NQO2, GPANK1, C2, HSPA1A, SLC17A3, H1-1, H2BC9, H3C6, HLA-DQB1, WRNIP1, GPX5, SIRT5, GPLD1, TCF19, TRIM15, SAPCD1, VPS52, ARMH2, FAM8A1, BLOC1S5, GCM2, STMND1, PBX2, PPP1R11, TRIM31, CFB, MRPS18B, MYLIP, SYCP2L, TXNDC5, SLC17A2, FARS2, HLA-A, RPP40, LTB, HLA-DQB2, H3C11, ZBTB12, PPT2, DSP, HLA-DPA1, ATP6V1G2, BTN2A1, NEU1, SFTA2, HLA-B, OR2B3, AGPAT1, HUS1B, PSORS1C2, C6orf62, HMGN4, PRL, TNF, H4C3, SSR1, TRIM39-RPP21, BTN3A3, LY6G5B, BAG6, TUBB, ATAT1, CDKAL1, SLC44A4, HLA-DRA, CAP2, LY6G6C, SLC17A4, IRF4, B3GALT4, CCHCR1, PPP1R3G, RREB1, TMEM14C, PRRT1, CSNK2B, PGBD1, H1-4, EEF1E1, ZNF165, ZBTB22, H4C2, OR12D3, MAS1L, TPMT, MPIG6B, SCGN, JARID2, BAK1, TRIM40, RXRB, DUSP22, CAGE1, FOXF2, ZSCAN16, H4C6, LY6G5C, HLA-DQA2, H4C5, GMDS, TAPBP, LST1, MICB, FAM217A, C4A, UQCC2, DEK, HLA-DOA, H4C4, NRSN1, TRIM38, TRIM26, BRD2, MICA, H3C12, SERPINB1, TSBP1, ZKSCAN8, PSMB9, MCCD1, RNF182, H2AC7, KIAA0319, MSH5, C6orf15, OR11A1, VARS1, BTNL2, POM121L2, AGER, FLOT1, GMNN, CDYL, ELOVL2, HLA-G, KIFC1, SERPINB6, H4C1, OR2B6, SLC39A7, ZFP57, MYLK4, BTN1A1, TNXB, GCNT2, DTNBP1, ZNF322, PRSS16, ZSCAN12, LY86, GTF2H4, ZSCAN9, PRP4K, ZKSCAN3, LY6G6D, HIVEP1, SMIM13, NRN1, RING1, COL11A2, ATF6B, HSPA1B, MUCL3, EDN1, PHF1, OR2J3, RPP21, H2AC13, SCAND3, WDR46, ID4, ZNF391, FKBPL, IER3, H2BC11, SKIC2, PXDC1, H1-6, VARS2, DAXX, TBC1D7-LOC100130357, OR10C1, POLR1H, C6orf47, H4C8, BTN3A2, FAM50B, PHACTR1, H3C10, TAP1, ABCF1, NEDD9, RBM24, PRRC2A, ALDH5A1, ZBTB9, OR2H2, PSMG4, H2AC6, BMP6, H4C7, GMPR, APOM, CLIC1, WHR1, VWA7, DCDC2, H2AC4, TBC1D7, TAP2, NCR3, CD83, H2BC15, H3C2, H4C9, HLA-DMB, OR5V1, CDSN, OR2J2, H1-5, NHLRC1, H4C12, H2AC17, ZSCAN23, H2AC1, ZSCAN31, HLA-F, H3C4, H2BC1, HSPA1L, C6orf52, H4C13, ZKSCAN4, PPP1R18, OR2H1, TRIM39, CYP21A2, BTN2A2, TMEM14B, SOX4, OR12D2, NELFE, SYNGAP1, MDC1, LY6G6F, H2AC11, H1-3, PRR3, ZSCAN26, HLA-DPB1, PPP1R10, H2AC8, DHX16, TRIM10, SLC35B3, H4C11, H2BC17, BTN3A1, H2AC16, H2BC12, ZNF184, HLA-DRB1, SERPINB9, F13A1, ABT1, NOTCH4, HLA-DRB5, OR2B2, TUBB2B, C6orf136, RNF144B, FOXC1, UBD, HLA-C, MBOAT1, EXOC2, GPSM3, GNL1, PSORS1C1, ATXN1
Column: 41467_2021_23379_MOESM7_ESM.xlsx-Supplementary_Data_3c-Unnamed_9
Caption: study the genomic landscape of NPC subtypes. A total of 2662 somatic mutations including 2**3**  Supplementary Data 3

Genes (290): CLCA4, TM2D1, IL23R, ABCD3, LPAR3, MSH4, ADGRL4, DNAJB4, PLPP3, BTBD8, TMED5, HENMT1, PRMT6, AMIGO1, SSX2IP, DR1, COL24A1, SGIP1, NFIA, GADD45A, ATG4C, EVI5, USP1, RTCA, NRDC, ACADM, HFM1, RPL5, C1orf185, JAK1, CRYZ, VAV3, TXNDC12, EEIG2, TTC4, ADGRL2, ALG14, CIMAP2, CLCA2, ALG6, DIO1, SSBP3, PRKAA2, SRSF11, RPF1, CTH, ZNF644, SNX7, DNAI3, DAB1, GBP5, AKNAD1, AMPD2, VCAM1, IFI44L, ROR1, TACSTD2, RABGGTB, TGFBR3, CLCC1, FPGT-TNNI3K, LRRC8C, MCOLN2, RNF11, RBMXL1, LDLRAD1, BCL10, F3, LEPR, SAMD13, GSTM4, PIGK, DYNLT5, TYW3, GNAI3, ANGPTL3, MTF2, ECHDC2, CNN3, BEND5, CZIB, TMEM61, PALMD, WDR47, BARHL2, PODN, CCDC18, GCLM, RWDD3, DMRTB1, MYBPHL, ITGB3BP, SPATA1, USP33, GBP6, SORT1, INSL5, PCSK9, TAF13, MROH7, SASS6, BTF3L4, GBP3, LRRC39, NTNG1, GIPC2, FPGT, EPS15, TTC39A, NEXN, ORC1, TLCD4-RWDD3, RPE65, RAVER2, DDAH1, KANK4, GNAT2, FAF1, SERBP1, DNAI4, TTLL7, SLC30A7, USP24, TMEM167B, PSRC1, BRDT, MIGA1, AK5, SLC44A5, TMEM59, SLC25A24, ODF2L, CDKN2C, AMY1C, TRMT13, ABCA4, SLC35D1, FNBP1L, LRRC7, PTGER3, ZYG11A, CCN1, DNAJC6, GNG12, MYSM1, ST6GALNAC3, ZZZ3, PRPF38A, COA7, CLCA1, GBP1, DNASE2B, AMY1A, IFI44, DIPK1A, GBP2, SH3GLB1, DPYD, LRRC42, ZYG11B, FRRS1, LRP8, AMY2B, NBPF4, BCAR3, ELAPOR1, DHCR24, GLIS1, DPH5, FYB2, LRRIQ3, KTI12, CPT2, SYPL2, SLC71A1, ZFYVE9, NEGR1, PTGFR, WLS, UBE2U, OSBPL9, ACOT11, GTF2B, DNTTIP2, ASB17, TCEANC2, MAGOH, SHISAL2A, TUT4, CELSR2, HS2ST1, SLC1A7, GPX7, BSND, CDC7, GPR61, EFCAB7, SLC35A3, IL12RB2, DBT, FUBP1, CDCP2, FNDC7, GLMN, LRRC8D, GBP7, DIRAS3, CFAP276, PKN2, SETSIP, FOXD3, C1orf87, CTBS, MCOLN3, ZNF326, ZRANB2, PDE4B, TNNI3K, GPR88, LRRC40, RNPC3, YIPF1, CC2D1B, LMO4, PRKACB, C1orf146, LHX8, CDC14A, ERICH3, S1PR1, SLC44A3, CYP2J2, LRRC8B, PGM1, RAB3B, NBPF6, AMY1B, AGBL4, CYB561D1, GNG5, COL11A1, DMRTA2, GBP4, IFT25, GFI1, EXTL2, C8A, ST6GALNAC5, SCP2, DOCK7, TLCD4, DEPDC1, STXBP3, GPSM2, L1TD1, PRPF38B, RPAP2, CYB5R5, PARS2, AGL, C1orf141, ANKRD13C, ELAVL4, C1orf52, FGGY, OMA1, MRPL37, ATXN7L2, LEPROT, OLFM3, AK4, NDC1, MIER1, PLPPR5, PSMA5, ZNHIT6, C8B, PLPPR4, ARHGAP29, PATJ, KYAT3, CACHD1, TTC22, JUN, PTBP2, HOOK1, EPHX4, SYDE2, AMY2A, FAM151A
Column: 41467_2021_23379_MOESM7_ESM.xlsx-Supplementary_Data_3c-Unnamed_10
Caption: study the genomic landscape of NPC subtypes. A total of 2662 somatic mutations including 2**3**  Supplementary Data 3

Paper: PMC8144567 (part 4 of 5)
